Source: Rummagene, which extracts columns of genes from supplementary tables. Genes are given as human symbols even where the study used another organism, and not in the table's order.

Genes (6): ABCB1, ABCC2, ABCG2, CES1, CES2, SLCO1B1
Column: 40262_2023_Article_1279.nxml--Gene
Caption: carboxylesterases or transporter genes involved in the metabolism of irinotecan, MEDLINE was searched for CES**1**  Studied single nucleotide polymorphismsCES1CES2ABCB1ABCC2ABCG2SLCO1B1

Paper: PMC10582127
